Paper: PMC9520493
Gene lists read by software from the paper's tables and supplementary files (Rummagene). Names were converted to human gene symbols, whatever the organism studied; row order is not kept.

Column: mmc1.docx-0-Gene
Caption: Supplementary data 1
Genes (15): FGF20 ETV4 AGTR1 BMP4 FREM2 HPSE2 TRAP1 GRIP1 ACE FREM1 AGT ITGA8 CHRM3 FRAS1 REN

Column: mmc1.docx-1-CHD1L
Caption: Supplementary data 1
Genes (13): HNF1B GREB1L PBX1 SIX1 SALL1 EYA1 GATA3 DSTYK MUC1 ROBO2 CRKL RET NRIP1

Column: mmc1.docx-2-SIX2
Caption: Supplementary data 1
Genes (9): SIX5 ANOS1 TBX18 TNXB SOX17 SLIT2 SRGAP1 WNT4 UPK3A

Column: mmc1.docx-3-Gene
Caption: Supplementary data 1
Genes (12): DHCR7 DIS3L2 CTU2 BSCL2 CD96 CD151 CYP21A2 EMG1 CHRNG B3GLCT DACH1 CISD2

Column: mmc1.docx-4-ERCC8
Caption: Supplementary data 1
Genes (15): ESCO2 CILK1 FANCD2 FOXP1 FANCL FANCE ETFA HES7 ETFB ETFDH FANCB FANCI HYLS1 FANCA FAT4

Column: mmc1.docx-5-IFT46
Caption: Supplementary data 1
Genes (12): POC1A LMNA IFT74 LRP2 LRIG2 PEX5 PMM2 JAM3 MESP2 LRP4 TMEM67 ITGA3

Column: mmc1.docx-6-PROK2
Caption: Supplementary data 1
Genes (12): RPS19 UBR1 PIGT PIGL STRA6 PEX1 PIGO TMCO1 PIGN SCARF2 ROR2 RECQL4

Column: mmc1.docx-7-Unnamed_0
Caption: Supplementary data 1
Genes (17): BRAF AIFM3 ACTB PTF1A CREBBP WFS1 PIGY BICC1 BMP7 ATXN10 PIGV ACTG1 CDC5L WNT3 DACT1 ZMPSTE24 ARID1B

Column: mmc1.docx-8-EP300
Caption: Supplementary data 1
Genes (11): FGFR3 FBN1 FOXF1 FGFR1 FMN1 GDNF FGF8 ESRRG FGF10 FGFR2 GDF3

Column: mmc1.docx-9-GFRA1
Caption: Supplementary data 1
Genes (16): LPP LMX1B GLI2 PAX2 MAP2K2 HOXD13 KAT6B KCNH2 KCTD1 KRAS MYCN JAG1 MAP2K1 KMT2D HOXA13 NOTCH2

Column: mmc1.docx-10-PKD1
Caption: Supplementary data 1
Genes (15): SALL4 SETBP1 SEMA3A SRCAP SHH RAF1 PTPN11 SOS1 PKD2 SEMA3E SNAP29 PROKR2 RAI1 SF3B4 SOX9

Column: mmc1.docx-11-TBX1
Caption: Supplementary data 1
Genes (15): TRPS1 PCSK5 AXIN1 GDF6 TFAP2A PTEN WNT5A TSC1 TBX3 VANGL1 TWIST2 TSC2 RPS24 GLI3 TP63

Column: mmc1.docx-12-KCNQ1OT1
Caption: Supplementary data 1
Genes (15): CDKN1C CCNQ PORCN NIPBL DLG3 BCOR NSDHL MID1 CHD7 AMER1 GPC3 ATP7A SMC1A FLNA PIGA
